Paper: PMC5604214
Source: Rummagene, which extracts columns of genes from supplementary tables. Genes are given as human symbols even where the study used another organism, and not in the table's order.

Column: jcav08p2816.nxml--Gene
Caption: negative control. Each sample was analyzed in triplicate. Gene primers are listed in Table **1**  Sequence of primers used for qRT-PCRTWSG1MMP1MMP2MMP9MMP13ID1GAPDH
Genes (7): GAPDH, ID1, MMP1, MMP13, MMP2, MMP9, TWSG1
